Paper: PMC11236978
Source: Rummagene, which extracts columns of genes from supplementary tables. Genes are given as human symbols even where the study used another organism, and not in the table's order.

Column: 41598_2024_66973_MOESM1_ESM.docx-3-Degree
Genes (30): AAAS AP2A1 CDC34 CDKN1B DNAJC10 E2F1 FECH FKBP10 FURIN FUT7 GATA3 GYPA GYPB HBE1 HDAC5 KCNH2 MAPK14 MSH2 MYBL2 NDC1 NGF NUP160 PBX1 RARG RUNDC3A SELP SLC2A1 TAL1 TBXA2R XK

Column: 41598_2024_66973_MOESM1_ESM.docx-3-Betweenness
Genes (30): AP2A1 ATP1B2 CDC34 CDKN1B DNAJC10 E2F1 FECH FKBP10 FURIN FUT7 GATA3 GYPA GYPB HBE1 HDAC5 KCNH2 MAPK14 MSH2 MYBL2 NGF PBX1 PIGQ PRRX2 RARG RUNDC3A SELP SLC2A1 TAL1 TBXA2R TGM2

Column: 41598_2024_66973_MOESM1_ESM.docx-3-Closeness
Genes (30): AP2A1 BRMS1 CDC34 CDKN1B DLL4 DNAJC10 E2F1 ESAM FECH FURIN FUT7 GATA3 GYPA GYPB HBE1 HDAC5 ILKAP MAPK14 MSH2 MYBL2 NGF PBX1 RARG SELP SLC2A1 STK39 TAL1 TBXA2R UBE2M XK

Column: 41598_2024_66973_MOESM1_ESM.docx-3-Intersection
Genes (23): AP2A1 CDC34 CDKN1B DNAJC10 E2F1 FECH FURIN FUT7 GATA3 GYPA GYPB HBE1 HDAC5 MAPK14 MSH2 MYBL2 NGF PBX1 RARG SELP SLC2A1 TAL1 TBXA2R
